Paper: PMC10563013
Gene lists read by software from the paper's tables and supplementary files (Rummagene). Names were converted to human gene symbols, whatever the organism studied; row order is not kept.

Column: mmc1.docx-0-Gene_rat
Caption: Multimedia component 1
Genes (9): ADAMTS5, GAPDH, MMP13, NOX1, IL6, ACSL4, GPX4, FTH1, PTGS2

Column: mmc1.docx-1-Primary_antibody
Caption: Multimedia component 1
Genes (6): ADAMTS5, PTGS2, ACAN, SOX9, GPX4, GAPDH
